Paper: PMC9251584
Source: Rummagene, which extracts columns of genes from supplementary tables. Genes are given as human symbols even where the study used another organism, and not in the table's order.

Column: bsr-42-bsr20212812.nxml--Gene_symbol
Caption: with the development of atherosclerosis. The details of the 81 genes are summarized in **Table 5**  Information of target genes of AG on atherosclerosisACTA2ADRA2BAGTR2ATF2BAXBCL2CASP3CASP9catCCL2CCN2CCND1CCR5CCR9CDH1CDK2CDKN1ACEBPACEBPBCES3CISHCNN2COL1A2COL3A1CXCL13CXCL8CYP1A1CYP1A2CYP2C9CYP3A4EDN1EGLN3EZH2FASFASLGFLT1FOSGCLMGSK3BGSRGSTM2HDAC1HIF1AHMGCRHMOX1HOTAIRHPIL6ITGALITGB2JUNKDRMAP2K7MAP3K5MAPK1MAPK3MMP7NFE2L2NGBNQO1PECAM1PPARGPRKCAPRKCBPTGS1PTGS2RELASOD1SPP1SQSTM1STAT3STEAP4TDO2TGFB1THBS1TNFTP53VCAM1VEGFAvimXIAP
Genes (78): ACTA2, ADRA2B, AGTR2, ATF2, BAX, BCL2, CASP3, CASP9, CCL2, CCN2, CCND1, CCR5, CCR9, CDH1, CDK2, CDKN1A, CEBPA, CEBPB, CES3, CISH, CNN2, COL1A2, COL3A1, CXCL13, CXCL8, CYP1A1, CYP1A2, CYP2C9, CYP3A4, EDN1, EGLN3, EZH2, FAS, FASLG, FLT1, FOS, GCLM, GSK3B, GSR, GSTM2, HDAC1, HIF1A, HMGCR, HMOX1, HP, IL6, ITGAL, ITGB2, JUN, KDR, MAP2K7, MAP3K5, MAPK1, MAPK3, MMP7, NFE2L2, NGB, NQO1, PECAM1, PPARG, PRKCA, PRKCB, PTGS1, PTGS2, RELA, SOD1, SPP1, SQSTM1, STAT3, STEAP4, TDO2, TGFB1, THBS1, TNF, TP53, VCAM1, VEGFA, XIAP
